Paper: PMC12228695
Gene lists read by software from the paper's tables and supplementary files (Rummagene). Names were converted to human gene symbols, whatever the organism studied; row order is not kept.

Column: 41398_2025_3440_MOESM1_ESM.pdf-0-Nearest
Genes (11): SLC30A9, LRRIQ3, KCNQ5, LRRN3, PLCL1, NEGR1, SORCS3, NUDT12, BRAF, GSDME, NAA11

Column: 41398_2025_3440_MOESM1_ESM.pdf-1-Nearest
Genes (11): CTNND1, KCNB1, ERCC4, KLC1, SORCS3, RBFOX1, DCC, L3MBTL2, SOX5, RGS6, TRIM77

Column: 41398_2025_3440_MOESM1_ESM.pdf-2-Nearest_gene
Genes (20): CLU, PITPNM2, H2BC14, RORA, LRRN3, SHMT2, HSPD1, AMBRA1, CA8, ZSWIM6, KCNV1, PPP1R16B, SLC39A8, TCF4, IGSF9B, RPEL1, SNX19, DPYD, ATP2A2, STAG1
